Source: Rummagene, which extracts columns of genes from supplementary tables. Genes are given as human symbols even where the study used another organism, and not in the table's order.

Genes (1163): AAK1, ABAT, ABCB7, ABCD2, ABHD10, ABI2, ABLIM1, ABR, ACAA1, ACAA2, ACACB, ACAD10, ACAD8, ACADM, ACADS, ACADSB, ACADVL, ACAT1, ACBD5, ACO1, ACO2, ACOT13, ACOT2, ACOX1, ACOX2, ACSL1, ACSS3, ACYP2, ADAM23, ADCY5, ADCY9, ADGRA3, ADH5, ADHFE1, ADI1, ADPRHL1, ADRA1A, AFG3L2, AGL, AGPAT3, AGTPBP1, AHCY, AIFM1, AIG1, AK3, AK4, AK9, AKAP1, AKAP19, AKAP9, ALAD, ALDH1L1, ALDH2, ALDH4A1, ALDH5A1, ALDH6A1, ALDH7A1, ALDH9A1, ALDOC, ALKBH1, ALS2, AMIGO1, AMZ2, ANAPC16, ANK2, ANK3, ANKRA2, ANKRD26, ANKRD46, ANKS1A, ANO5, ANXA7, ANXA9, AP3S2, APLP2, APOBEC3C, APOOL, APPL1, ARFGEF2, ARHGAP35, ARHGEF37, ARHGEF6, ARHGEF9, ARIH2, ARL14EP, ARL5A, ARL6IP5, ARMH3, ART3, AS3MT, ASAH1, ASB11, ASB14, ASB15, ASB16, ASB4, ASB8, ASH1L, ASH2L, ATAD1, ATAD2, ATE1, ATF7IP, ATOSA, ATP1A2, ATP1A3, ATP2A2, ATP5F1A, ATP5F1B, ATP5PB, ATP6V1H, ATPAF1, ATRN, ATRX, ATXN7L3B, AUH, B3GALNT2, B3GLCT, B4GAT1, BAZ1B, BBS2, BBX, BCAS3, BCKDHA, BCKDHB, BCL11A, BCL2L13, BECN1, BKGD, BLTP3A, BNIP3, BPHL, BPNT1, BRCC3, BRD3, BRF2, BRMS1L, BTBD1, BTD, BTRC, C10orf71, C17orf75, C19orf12, C1orf226, C22orf39, C3orf18, C4orf36, C6orf89, CAB39, CACNA2D3, CALCOCO1, CALCOCO2, CAND2, CAP2, CAPN7, CASQ2, CAT, CAV3, CBR4, CBX7, CCDC127, CCDC141, CCDC69, CCDC85C, CCDC91, CCDC9B, CCPG1, CD36, CD99L2, CDCA7L, CDK5RAP2, CDKL5, CDS2, CEBPZOS, CELSR2, CEP63, CEP68, CEP85, CERS6, CES2, CFAP61, CHCHD3, CHCHD4, CHCHD7, CHD6, CHMP3, CHRM2, CIMAP3, CIPC, CISD1, CKAP5, CKMT2, CLASP1, CLASP2, CLCN3, CLCN4, CLGN, CLIC5, CLPX, CLUH, CLYBL, CMBL, CMYA5, CNBP, CNOT1, CNOT4, COBL, COG1, COG2, COL4A6, COPS5, COQ10A, COQ2, COQ6, COQ7, COQ8A, COQ9, COX11, COX15, COX18, COXFA4, CPNE3, CPT1B, CPT2, CRAT, CRBN, CROT, CRPPA, CS, CSDE1, CSGALNACT1, CSTF2T, CTDSPL, CTNNA3, CTNNBL1, CTSA, CTSD, CUL1, CUL4A, CUL5, CUTC, CYB5A, CYB5D2, CYFIP2, CYP39A1, DAG1, DBI, DBT, DCAF11, DCAF6, DCAF8, DCLRE1A, DCUN1D2, DDI2, DDO, DDX1, DDX24, DDX6, DECR1, DELE1, DENND1B, DENND5B, DET1, DGLUCY, DHTKD1, DHX35, DIP2C, DIS3L, DKK3, DLAT, DLD, DLST, DMAC2, DMD, DMTN, DNAAF5, DNAJA2, DNAJA3, DNAJB6, DNAJC11, DNAJC28, DNASE1L1, DPF3, DPP8, DRC10, DRC4, DSC1, DSC2, DSG2, DSP, DST, DSTN, DTNA, DUSP19, DUSP3, DYNC1H1, DYNC1I1, DYNC1LI1, DYNC2I1, DYNLL2, DZIP3, ECH1, ECHDC3, ECHS1, ECI2, EFHC2, EFR3A, EGF, EHD3, EHHADH, EIF1B, EIF3A, EIF4A2, EIF4B, EIF4E3, EIF4EBP2, ELP2, EML1, ENPP5, EP300, EPB41, EPB41L4B, EPDR1, EPM2A, EPN1, EPN2, EPS15L1, ERCC6, ERMP1, ESRRG, ETFA, ETFBKMT, ETFDH, ETFRF1, EXOC6, EYA1, FAM120B, FAM217B, FAM220A, FAM227B, FAM229B, FAM50B, FAM53B, FAM53C, FAN1, FARS2, FASTKD1, FASTKD5, FBH1, FBLIM1, FBXL17, FBXL18, FBXL5, FBXO21, FBXO3, FBXO32, FBXO38, FBXO40, FBXO42, FDFT1, FECH, FGD6, FH, FHIP1A, FHOD3, FILIP1, FITM2, FKBP3, FKBP9, FNIP1, FOXN3, FOXO4, FRK, FRMD3, FRMD5, FRY, FSD2, FTO, FUNDC1, FXN, FXR1, FXR2, FYCO1, GAB1, GABARAPL2, GALK2, GALM, GATB, GCDH, GCLC, GDE1, GFM2, GHITM, GID4, GIGYF2, GIN1, GLRB, GLRX5, GLYR1, GMPR, GNPAT, GNPTAB, GOLGA4, GOLGB1, GON7, GOT1, GOT2, GPANK1, GPD1L, GPHN, GPI, GPR146, GPR155, GPRASP2, GPRASP3, GRM8, GRSF1, GSPT2, GSR, GSTK1, GSTM3, GSTM4, GTF2I, GTPBP8, GUCD1, GZF1, H2AZ2, H3C6, HACL2, HADH, HADHA, HADHB, HAGH, HBP1, HBS1L, HCCS, HDHD2, HEATR5B, HECTD1, HERC1, HERC2, HERC3, HIBADH, HIF1AN, HINT3, HIPK3, HJV, HMG20A, HNRNPUL2, HOMER2, HRC, HSD17B4, HSDL2, HTATSF1, HYAL1, IARS2, IDE, IDH3A, IFT22, IFT70A, IFTAP, IGBP1, IGF2R, IKZF4, ILRUN, IMMT, INPP5A, IPO13, IRAK1BP1, IRF6, IRS1, ISCA1, ISCU, ITFG1, ITGA9, IVD, JAK1, JAKMIP3, JMY, JUP, KANK1, KANK2, KAT14, KAT2B, KAT6B, KAT7, KBTBD12, KBTBD13, KBTBD4, KBTBD6, KBTBD7, KCND3, KCNH2, KCNN2, KCTD9, KDM3B, KDM4A, KEAP1, KGD4, KIAA0232, KIAA0319L, KIAA1143, KIF13A, KIF1C, KIF21A, KLC4, KLHDC2, KLHDC3, KLHL24, KLHL27, KLHL31, KLHL36, KLHL38, KLHL7, KPNA6, KRABD2, KTN1, KY, KYAT1, L2HGDH, LACTB2, LAMB2, LANCL1, LAPTM4A, LAPTM4B, LARP1, LARP7, LDAF1, LDB3, LDHD, LGALS3BP, LIAS, LIMCH1, LIN9, LMO7, LMOD3, LMTK2, LONP2, LONRF2, LPAR5, LRBA, LRIG1, LRP4, LRPPRC, LRRC2, LRRC20, LRRC28, LRRC39, LRRFIP2, LYNX1, LYRM2, LYRM7, LYSMD1, MADD, MAGEE1, MAN2A2, MAOA, MAOB, MAP10, MAP3K5, MAP4, MAP7D1, MAPDA, MAPK9, MAPKAPK3, MAPRE3, MARF1, MARK3, MAT2B, MAVS, MCCC1, MCCC2, MDH2, ME1, ME2, MED25, MEF2A, MEF2D, MEGF8, METTL15, MFF, MFN1, MFN2, MGME1, MIA2, MIMS1, MIMS2, MINDY1, MINDY2, MIPEP, MITF, MKRN1, MLF1, MLH1, MLIP, MLX, MLYCD, MMACHC, MMUT, MOAP1, MOCS2, MPDZ, MPHOSPH9, MRAS, MRPL16, MRPL35, MRPL44, MRPL45, MRPL46, MRPS23, MRPS27, MRPS30, MRPS9, MRS2, MSI2, MTFMT, MTFR1L, MTHFD1, MTIF2, MTIF3, MTMR14, MTNAP1, MTO1, MTOR, MTTP, MTUS1, MTUS2, MTX2, MXI1, MYH14, MYH7, MYLK3, MYOM1, MYOM2, MYOM3, MYOZ2, MYZAP, NAA30, NACA, NAP1L2, NARS2, NATD1, NBAS, NBEA, NBR1, NCEH1, NCKAP5, NCOA2, NCOA4, NCSTN, NDRG2, NDRG4, NDUFA10, NDUFA5, NDUFA8, NDUFB5, NDUFS1, NDUFS2, NDUFV1, NEBL, NEDD4L, NEK9, NFE2L1, NFS1, NFU1, NFYC, NHLRC2, NIPAL3, NIPSNAP1, NIPSNAP2, NKIRAS1, NLGN1, NLRX1, NMNAT1, NMNAT3, NNT, NOA1, NOMO2, NOS1AP, NPEPPS, NPTXR, NR1I3, NR3C2, NT5C1A, NT5DC1, NTMT2, NUBPL, NUCKS1, NUDT12, NUDT16, NUDT19, NUDT3, NUDT6, NUDT7, NUP133, NXPE3, OBSL1, OMA1, OPA1, OPA3, OPTN, ORC4, OSBP, OSBPL1A, OSGEPL1, OXCT1, OXR1, OXSM, PACSIN1, PAF1, PAIP2, PAIP2B, PAK6, PALLD, PANK1, PANK4, PARG, PARM1, PARP1, PATJ, PBRM1, PBX3, PBXIP1, PCBD2, PCBP2, PCCA, PCCB, PCLO, PCM1, PCMT1, PCMTD1, PCNX1, PCYOX1, PCYT1A, PDE1C, PDE3A, PDE4DIP, PDHA1, PDHB, PDHX, PDK2, PDPK1, PDSS2, PDZD2, PDZRN3, PEBP1, PERP, PEX1, PEX11A, PEX12, PEX19, PEX3, PEX7, PFKM, PGAP4, PGM5, PGPEP1, PGR, PHACTR1, PHKA1, PHKA2, PHKB, PHYH, PIAS1, PIERCE2, PIGP, PIK3CB, PIK3R1, PINK1, PIP4P2, PIP5K1B, PKIA, PKP2, PLA2G12A, PLCL1, PLCL2, PLCXD3, PLD1, PLEKHA5, PLEKHB1, PLEKHM3, PLN, PLPP7, PLXNA4, PLXNB1, PMPCA, PMPCB, PNPLA2, PNPLA4, POLR2B, POLR3GL, POMGNT2, POPDC3, POT1, PPA2, PPARA, PPFIBP1, PPM1A, PPM1B, PPM1K, PPM1L, PPP1R12B, PPP1R13B, PPP1R14C, PPP1R26, PPP1R3A, PPP1R3B, PPP1R3D, PPP1R9A, PPP2R3A, PPP2R5C, PPP2R5D, PPP3CB, PPTC7, PRDX2, PRDX3, PREPL, PRKAA2, PRKAG1, PRKG1, PRKN, PRNP, PROB1, PROX1, PRPF40B, PRRC2B, PRUNE1, PRXL2A, PSAP, PSMC1, PSMD7, PTCD3, PTER, PTGR2, PTGR3, PTPN11, PTPN21, PTPN3, PTPN4, PTPRM, PWWP3B, PXMP4, QDPR, QKI, QRSL1, RAB12, RAB5B, RAB6B, RABEP1, RABGAP1, RAD21, RAF1, RALBP1, RAP1GAP2, RARB, RASL10B, RAVER2, RB1CC1, RBFOX1, RBL2, RBM20, RBM41, RCAN2, RCBTB1, RCSD1, RD3L, RDH14, RERE, RETREG1, REV1, RGS6, RHOT1, RIC8B, RIDA, RILPL1, RIMKLA, RITA1, RMDN1, RMND5A, RNF123, RNF14, RNF141, RNF20, RNF43, RNLS, RPL3L, RPRD2, RPS6KA5, RRAGD, RRM1, RSPH3, RTN4IP1, RXRA, RYR2, SAMD12, SATB1, SCAPER, SCHIP1, SCN5A, SCP2, SCPEP1, SCRN3, SDHA, SDHB, SDHC, SDHD, SEMA5A, SENP8, SESN1, SETD3, SGCB, SGCD, SGCG, SIAE, SIPA1L2, SIRT2, SIRT3, SIRT4, SIRT5, SKIC3, SLC12A6, SLC16A7, SLC22A15, SLC25A12, SLC25A20, SLC25A26, SLC25A30, SLC25A4, SLC25A40, SLC25A42, SLC29A1, SLC2A12, SLC2A4, SLC30A9, SLC31A2, SLC41A1, SLC4A3, SLC4A4, SLC5A1, SLC8A1, SLF1, SLU7, SMARCA2, SMARCA5, SMARCC2, SMCR8, SMG8, SMIM20, SMYD2, SNAPC5, SOD1, SORBS1, SORBS2, SP2, SPAG16, SPG11, SPG7, SPHKAP, SPR, SQSTM1, ST3GAL1, STAU2, STRADB, SUCLA2, SUCLG1, SUCLG2, SUGCT, SUOX, SUPV3L1, SVIL, SYDE2, SYNC, SYNE1, SYNE2, SYNJ2BP, SYNM, SYNPO, TAB2, TACC2, TACR2, TADA2B, TAF8, TANGO2, TARS2, TARS3, TATDN3, TAX1BP1, TBC1D14, TBC1D4, TBX5, TCAF1, TCAIM, TCP11L2, TECRL, TENM2, TENT5C, TEX2, TFDP2, TFIP11, THAP11, THRA, THRAP3, THRB, THSD4, THTPA, TIMM21, TIMMDC1, TJP2, TKTL1, TLCD4, TLE5, TLN2, TMCC1, TMEM116, TMEM143, TMEM14C, TMEM178B, TMEM182, TMEM185A, TMEM186, TMEM192, TMEM245, TMEM38B, TMEM59, TMEM65, TMLHE, TMOD1, TMX4, TNKS, TNNI3K, TNRC6B, TNS1, TOGARAM1, TOMM40L, TOP2B, TPP1, TPRG1L, TRAK1, TRAK2, TRAP1, TRAPPC12, TRAPPC8, TRIM23, TRIM32, TRIM54, TRMT1L, TRMT2B, TRMT61B, TRNP1, TRPM7, TRUB1, TRUB2, TSC1, TSEN2, TSFM, TSPAN12, TSPYL1, TST, TSTD2, TTBK2, TTC1, TTC21B, TTC39A, TTF1, TTN, TUB, TUFM, TUT4, TXLNB, TXN2, TXNL1, UBA3, UBAC1, UBB, UBE2D1, UBE2H, UBE2QL1, UBE3B, UBE4A, UBE4B, UBN1, UBQLN2, UBR2, UBR3, UCHL5, UFSP2, ULK1, ULK2, UNC45B, UNC79, UQCC1, UQCRC2, UQCRFS1, UQCRH, USF3, USO1, USP13, USP19, USP24, USP25, USP46, USP48, VAPB, VDAC1, VDAC3, VEZF1, VPS13A, VPS35, VPS39, VPS45, VPS51, VPS52, VWA7, VWA8, WASHC2A, WASHC5, WDR31, WDR48, WDR7, WDSUB1, WDTC1, WFS1, WLS, WNK1, WNK2, WWP1, XK, XPNPEP3, XTBD1, YPEL1, YTHDF3, ZBED1, ZBED3, ZBTB4, ZBTB44, ZC2HC1C, ZER1, ZFP3, ZFPM2, ZFYVE1, ZFYVE9, ZHX2, ZKSCAN2, ZMIZ1, ZNF106, ZNF148, ZNF174, ZNF181, ZNF233, ZNF33A, ZNF33B, ZNF407, ZNF41, ZNF555, ZNF664, ZNF677, ZNF710, ZNF770, ZNF772, ZNF91, ZRANB1, ZSWIM9, ZYG11B
Column: 41467_2021_25653_MOESM7_ESM.xlsx-protein-coding_genes-Unnamed_1
Caption: Analysis of human heart ventricles from **4**  Supplementary Data 4

Paper: PMC8421386
